Gene lists read by software from the paper's tables and supplementary files (Rummagene). Names were converted to human gene symbols, whatever the organism studied; row order is not kept.

Genes (732): DALRD3, ROGDI, AP1S2, VPS29, SERPINB9, TTPAL, PPP6R2, SGTA, TTC39A, ANKRD28, PAPSS2, CXADR, IRAK4, CSNK1E, PPP2R2C, NAALAD2, YDJC, ADGRL2, GGPS1, PTPN9, KCTD16, NBAS, SCAP, ARHGAP35, SRGAP3, GPD1, CRAT, SDCBP, DYNC1LI2, IGFALS, SLC39A10, UBE4A, ACSL4, PDPR, NGLY1, PEX1, SLC17A8, ATP6V0D1, DPP8, PRPF4, PPP3CA, ERBB4, GNG13, TRHDE, STX18, ALDH9A1, CTH, SCN4A, ISCU, DBNL, SPR, CYLD, UBAP1, KCTD10, NGEF, FIBCD1, RIOK3, TRAPPC6B, SNF8, KCTD4, WNK2, CRACR2A, VMP1, GDAP1L1, VCPIP1, KCNIP4, PTPMT1, OMG, FMNL1, TRAPPC4, RNF187, RAB9A, CABLES2, PPP3CB, RAP1GAP2, MINK1, PDP2, PFDN6, DSCAML1, TBC1D24, MCAT, NUDT8, AASDHPPT, NFU1, RAB8B, HM13, PRNP, UBAC2, UXT, RAB3GAP2, DCP2, EPB41L5, USB1, RNF141, TTYH3, MOB2, MYO16, NUBP1, BCKDHB, CD34, UQCC1, OSBP2, CAMKK2, COX7A1, ABCC8, OSBPL3, RTN4RL2, ATG12, STK25, CLMN, NCDN, UBTD1, DYRK1A, CASKIN1, CYB5A, GPC5, EHBP1, F3, TRMT10C, TUBA4A, STRADA, DGLUCY, RAP1GDS1, NOS1, VPS53, PLXNC1, ARHGEF7, DDR1, PRAG1, WASF1, KCNJ10, MINDY4, NDUFAF2, DSTN, SV2C, TUBG2, ARPC3, PEX26, DEPTOR, TMEM167A, ADAM23, GNAZ, DHRS13, ZFYVE9, FKRP, ENDOG, SYT12, PLXND1, CLPP, PFDN5, ASPHD2, AP4B1, GPT2, MRC2, PELI1, DENND1A, EHD3, MRPL39, MPP1, CCDC28A, GNG7, RPS6KA3, CISD2, AMFR, JOSD1, PODXL2, PCDHA12, ABTB2, SORCS3, ULK3, ALKBH7, PET117, PRKAR2A, FLT3, WARS1, SEMA4B, SMG8, SLC25A46, UNC13A, ARF6, RHOBTB2, RAB33B, ACVR1C, SNX11, FZD3, HECTD2, GNA11, NT5C3B, GMFG, CTTN, CPN1, DCTN3, TOMM5, LRRN1, PCDHGA8, LURAP1, CNRIP1, QRSL1, TMEM240, ARHGEF17, HS6ST3, NECAB2, ATG2B, WWC1, AP4E1, SORCS1, MDH1, FPGT, GUK1, MT-CO1, SLITRK2, NHS, DYRK1B, ABCB7, LRRC4B, NXPH1, ABCB8, CKM, ISLR2, COPS4, DGKH, RTN4IP1, ASB6, MAGEE2, GPR17, RHOT2, PRKCH, VAMP1, AP2M1, RELCH, ASL, TKFC, DIXDC1, EPHB1, NCK2, PDXK, GLCCI1, DYNC1LI1, VCAN, P2RY12, RIC1, MIX23, LRRC58, RMND1, FSIP2, STRIP1, PRPH, ASNS, GABRD, GLRX, GET1, LPCAT1, CAPZA2, NDUFC2, NWD1, FADS1, HECW2, PRPSAP1, ANKRD34B, SH3BGRL2, SLC39A6, DCLK1, MRPL4, AMT, MEMO1, PITPNB, PTP4A1, MCTP1, BTAF1, METTL13, TXNRD2, PMS2, RIT2, FASTKD2, NT5M, PDK2, UBE3B, NDST3, STAT5A, PCDHB10, BBS7, CLASP1, MRPL46, STRIP2, HSPA1A, CPNE9, ARHGAP25, CBR4, SLC25A53, TIMM9, RAP1GAP, KCNK4, TSPYL4, SLC7A14, RAD23A, KLHL27, LINGO1, ARVCF, GRIK3, USP9X, FGD2, GSTK1, DNAJC13, DNAJC11, SPATA2L, TUBGCP2, EFR3A, SCAMP5, IFT80, RGS7, RANBP17, CCDC124, ITGA11, TNPO3, UBE2O, CYTH2, PLSCR3, AP1B1, VWA1, PTPN13, AP3M1, MRPL55, AP2A1, PCSK2, COA7, HSPA4L, CSNK2A2, PELI2, ALDH4A1, RAB5C, LRRC24, AP5Z1, PPOX, RAB14, RNF214, PRELID3A, KCNIP2, RETREG1, MTSS2, TACO1, WIPF3, C12orf57, MAGI2, DISP2, TMEM47, MRPL1, RAB3C, ASAH2, DNAJC1, CTNND2, TIMM8B, ARPC2, MT-ATP6, IFT88, MAPK8, DNAH9, PRKG2, MAP3K7, LRRC10B, SHQ1, CPQ, C2CD5, RASGRP2, MEAK7, FBXL4, SETD7, TNPO1, TRAPPC3, OSCP1, SCRN3, VSNL1, GPX4, CAMK2D, CEP76, MRPL11, MBOAT7, RGS14, TTN, HAPLN3, PTPRE, MAL2, SLC6A6, FAXC, RAB40C, BLTP3B, SEMA4D, CAMKV, OSBPL6, NDUFS7, LRCH2, NUDT5, LAMP5, PHYH, ARL10, SAR1A, TEPSIN, DGKD, GRK3, ARHGAP27, KCNK12, ATP5MJ, FUNDC1, ARHGAP6, SLITRK5, C2CD2, SPHKAP, EPHA3, IL1RAPL2, BAIAP3, AMACR, SURF1, ALDOB, ARL6, NAT1, LYSMD1, ABRAXAS2, NCOA7, REEP6, PCDHGA7, OPA3, FKBPL, TTC38, KIT, FTSJ1, CHN1, INPP5B, RO60, SYTL2, RPS6KB2, PTCD2, OSBPL10, CHL1, NXPH3, SLC25A15, POMC, CHML, ALDH5A1, USP40, NEDD4L, FADS3, CAV1, PSMD10, MZT1, MAPK1, VAPA, PDHA1, ANO1, BAIAP2, PUSL1, EI24, RAB6B, TTBK2, SEPTIN1, FXN, LRRC73, RWDD1, KANSL2, MRPS26, ANKRD13C, AGBL4, MAP4K5, TFAM, SLC25A35, USP4, ARL6IP1, CDH8, RAP2C, KCTD13, RAB12, MRPS7, TMEM167B, DYNC2I2, ATG2A, POC5, ROBO1, TMEM53, SV2B, PDE1A, GNAT3, MMUT, RAB11FIP5, CDH4, NDUFA8, BORCS7, COA5, SPRED3, SYNPR, NDUFAF5, BABAM1, RHEB, UQCRC1, PIP5K1A, LCMT1, SMYD3, NCS1, ABCG2, TIMM17B, UBXN8, FH, HPRT1, FMOD, PCBD1, SLC25A17, LHFPL4, DPH1, RWDD2A, DOC2B, COA6, EXOC6, CBARP, ARHGAP1, DBT, SLC16A3, TOMM70, HDAC10, POMGNT2, GOT2, ADCYAP1, VPS26A, INPP5J, DPP6, SEC13, CCNYL1, IDE, NSMAF, TAOK2, TTC9B, TARS2, ERICH6B, NCKAP1, LRRC8B, DLD, DCDC2, DLG1, NFS1, MRS2, PEF1, PARL, HSPE1, BBS5, GNA15, AGMO, CORO2B, RRAS2, SPTA1, REV1, MATN1, VPS28, GMPPA, PHACTR4, SHD, NSUN4, PLPBP, PPP1R3D, HMGCL, PCDHGA6, AMIGO2, FDX1, PTPRJ, MT-ND5, RDH5, GABBR1, DMAC2L, ADCY8, DGKA, LURAP1L, RALGAPB, HIBCH, OLFM2, ZBED5, CDA, SLIRP, LDHA, TBC1D22A, SLC7A8, OGFRL1, TMEM266, SHC2, STK26, VDAC2, RMC1, DNAJC19, SNX7, GUCY1A1, PGK2, NTSR1, RAB27A, RIC3, INPP5A, PKP4, WDR41, CHP1, FAM13C, PCBD2, MAP1LC3B, ANKS1B, RAB3B, DNAJB1, SCO1, STK17B, TSG101, SLC25A40, PHACTR3, PPP2R5D, CYGB, DPYSL4, MTCH2, PIK3R4, MRPS33, UBE2G1, PIK3R1, RGS12, OCIAD2, PRKG1, REPS1, VPS13C, NPY, MAOA, OSBPL7, MTHFD2L, F8A1, CHRM3, LRFN4, TSPOAP1, PRMT9, CNNM2, RAC1, CNTN2, OSTF1, NUDT16, OSBPL11, MTMR1, SLC4A8, TUBB4B, SAMD14, LYN, LRRTM2, MAST4, VLDLR, VWA5B1, PISD, GARNL3, CACNA2D3, PEX6, SMAP1, CDC34, CAMK2N1, COQ4, GLP1R, FIBP, GABRB2, MOXD1, PLEKHG1, MB21D2, SLC16A1, LMLN, PACS1, RAB23, OGDHL, GPN1, IP6K2, SLC25A5, MAP1LC3A, ECEL1, PDE11A, PSMF1, NDUFB3, SLC22A8, ACBD6, NRP2, ELP1, TTC19, MIB2, AGFG1, COX7C, STAC2, SGSM1, PLXNA2, NQO2, BCKDHA, ABHD11, ACOT7, NDUFS3, NDUFAF3, EXOC6B, PLCL2, SLC2A5, UQCC2, RAB2B, BCS1L, DCUN1D2, MRM1, SMPDL3B, DAPK1, SLC25A20, APEH, SLC25A16, STRN4, TXN, DHODH, GPHN, MTERF2, CARS2, PNPLA7, KCNJ11, STXBP5, USP19, MAP3K5, ETFA, MRPL21, WBP4, SIRT3, CNOT12, PRKAG2, EPB41L4A, ARFIP1, RPUSD3, CHMP7, LIAS, RARS2, OXNAD1, PPP3R1, GRHPR, MICU2, TSPAN9, ATL1, PCDH11X, L2HGDH, GPR151, THEM4, FEZ1, MRPL38
Column: ADVS-12-2409318-s002.xlsb-TableS20-Unnamed_4

Genes (335): AP1M1, CERS1, SMPD2, BCAS3, RALGPS1, SDHD, CSNK1A1, AFG1L, PI4KB, FBXO45, NBR1, TYRO3, PSMC6, ACTR10, LRTM2, DNAJC27, MRPS24, AP3S2, EXOC3, FMN1, ANO8, TBC1D16, ATXN10, ATG4C, ABCD3, TRIM44, TRAPPC13, TGS1, PPP1CA, LRRC47, MYL6, SDR39U1, SH3YL1, DPCD, RMDN1, TNPO2, SLC9A7, TBC1D14, BBS2, ARF4, PMPCA, TACC1, DCTN6, NTSR2, MAP4K3, CAND1, LBP, STMN1, HEMK2, MRPL41, GAPVD1, FBXL20, HERC4, HARS2, SUCO, FASTKD1, ABI1, ARHGEF12, PRR7, GET3, AIFM2, FAAH, TMEM178B, MPC2, MAPT, RIOX2, PHOSPHO2, TMEM11, AGPAT3, DENND4A, EFNB1, PGLS, NIPSNAP3B, ANKRD44, VANGL2, PFDN1, VPS4A, MFSD6, MRPS5, NT5DC3, TMEM184B, SRM, MARK4, EXOC5, CAPN5, TAMALIN, ARHGAP12, KCTD8, MPV17L, GUCY1B1, SYP, PDE4DIP, CBR3, CHRNA4, ARIH1, ABHD5, UBR1, GABRG2, TXNL4B, OSBPL1A, DUSP7, CDK5R2, CACNA1I, PAK5, REXO2, CHUK, XPO7, SEPHS2, SCYL1, PATJ, SHISA4, ARF3, TXNDC9, TUBB2B, KARS1, SLC25A14, WASL, MRPL53, JMY, CAPN7, ARHGAP32, HAX1, GAK, UFSP2, NALCN, REEP1, MTHFD1L, AP3D1, RASA1, CHN2, PRMT3, GATD1, NAA30, MVB12A, CDH6, PTPN4, WWC2, USP12, CNOT2, MRPS16, MAPRE2, CHRM1, ZWINT, PDHX, RAB2A, SNX19, TWF2, PIP4K2C, RANBP1, SEPSECS, WFS1, DYNLRB1, ARHGDIB, PIR, GMPPB, RABGAP1L, GRB2, TRAPPC11, HERC3, KIF13A, QSOX2, FBXO42, PFKFB2, TACR1, AP1S1, CPNE4, BBS4, TBC1D10A, RAB9B, INPP1, NKIRAS1, PIK3CA, SPAST, MPV17, COMMD10, PPP3CC, KPNA2, ALAS1, TIAM2, NUTF2, PLXNB2, LIPT1, FRMPD1, CNKSR2, RAB18, NAP1L4, TMEM68, MAPK9, SLC9A1, QSOX1, SNX17, AP1G1, MICOS13, GGA2, DOP1B, COQ10A, GGA1, FAM13A, RAPGEFL1, MRPL27, SEC14L1, COQ9, SLC35C1, ALS2, LIMK1, AFTPH, BRK1, CMIP, PTGES3, NOS3, LYPLA1, RUFY3, IDH3A, ACSL6, TUBGCP3, SDHC, CDH7, AMER2, CPT1C, RASGRP1, RAB24, ATP6V1H, SYT17, PTGS1, HARS1, LZTS1, CDK5, NT5C, TRAPPC5, OPHN1, BMPR1A, MIMS1, TBCD, UNC5A, MGST3, SMG5, CD38, CRABP2, UBASH3B, SST, TXNDC17, MATK, TMEM259, ARHGAP23, IMMP2L, SSTR2, AKT1, COMMD2, GPAT4, ATAT1, CSDC2, S1PR1, ALDH2, RASSF5, TDRP, KCNA2, NBEA, MRI1, UBE2N, TOMM40L, RMDN3, TBCC, RNF130, PHLPP2, FNBP1, ITM2A, MARCKSL1, CORO7, RAB35, TAF4, FGF12, MRPL14, AGTPBP1, MIF, SYTL5, FAM81A, DTD2, NDUFS6, DYNC2LI1, RIC8B, MICAL3, RFC2, WDR45, HINT1, DCTN5, SMIM23, UBR3, NIT1, RPS6KC1, SYTL4, STX16, TIAM1, RNF123, MTMR2, STOX2, GFM2, DDX25, OCRL, NDUFA12, DNAJC30, LDHB, YME1L1, ARC, MGLL, MT-ND4, SLC4A5, CHKA, TBC1D13, STK24, COXFA4, MTERF4, HNMT, MBOAT2, OXSR1, RAD23B, ARHGAP10, TAB1, NME7, AKAP9, EML3, NLRX1, ITPR3, FAM234A, SH3KBP1, EHD4, EPHA5, TMEM126B, ARFGEF2, IMPDH2, PNKD, CSE1L, GABARAPL2, TMUB1, AKT1S1, GRB10
Column: ADVS-12-2409318-s002.xlsb-TableS20-Unnamed_5

Genes (121): BCL10, MAPK8IP2, ATF2, RNF19B, RALGAPA2, DUSP23, CLPX, TSR2, PLEKHA1, KYAT3, TLCD4, CPPED1, ACADS, PTPDC1, CDR2L, ALKBH5, DENND4B, DIS3L, DARS2, PIGU, LIMK2, ALG1, BRAP, MTO1, COCH, RAPGEF1, MRPL17, MAP2K7, BABAM2, PIP4P2, PLCD1, URI1, SMAP2, MTX3, MRPL45, STAT5B, ECI1, RGP1, CCZ1, PPIP5K2, HSPBP1, PLA2G6, VAV2, SNTB2, MOSPD2, MBLAC1, GPR155, CCT5, MSH3, QARS1, ETNK1, SUOX, REL, KLHDC7A, DNAJB5, PLAA, ERO1B, ESYT2, PIGQ, NFKB2, TMEM120A, MRPL37, COX7A2, TMEM130, FGFR1, ADO, FKBP4, BTBD10, ELP5, USP2, NUP93, LUM, CMC1, FNTA, NOP9, STAMBPL1, LIMA1, MTIF3, STUB1, GLRB, SLC39A12, TPPP3, PPP1CC, COQ8B, SLC35B2, FGGY, WSB2, ZNF703, PPP2R1B, TGFBR1, WDR26, AGPAT4, GTPBP10, MRPS28, DCP1A, CCDC90B, SNX3, CRTC2, PNPT1, TRIM56, ZBTB18, RPA2, STEAP3, ARHGEF10L, BECN1, ORC4, CARD19, BNIP1, PAN2, CDKAL1, DDHD1, CABIN1, UFL1, IFT52, MRPL28, GSTT1, FBXO10, TDRD7, ITGA6, ECI2, ACTR1A
Column: ADVS-12-2409318-s002.xlsb-TableS20-Unnamed_6

Genes (212): PLEKHG3, PLP1, ARHGEF1, KLHL5, ELN, HERC1, GPX1, TLN1, TMCC1, VPS16, TMEM67, NUAK1, SLC13A4, ATP8A1, PALLD, VPS41, AOX1, CHMP3, ABCG1, FBXO31, SDHAF2, CNN1, PDLIM7, CHADL, PLEKHF1, FHIP2A, NGRN, CDC16, SBF2, MTHFD1, TXNRD3, COL8A1, TBCK, PPP1R16B, PLD1, CDC37L1, HECTD4, GJB6, CCT3, GTPBP8, GAN, PTCD1, TINAGL1, KIF1B, CTNNA1, SLC7A1, KCNH7, MYO1E, NDE1, EXD2, LEPROT, ABCC5, NECAP2, RASA4, DICER1, GPS1, PARVA, GLUD1, USP54, KLC4, TPM2, LIMCH1, SACK1H, EPS15, TAGLN, SESN2, TAF2, FCHO2, FBLN5, SGK3, ULK2, IPO7, ACTBL2, PLCG2, CTNNAL1, GNG5, DOCK5, MTMR10, GCC1, ATP9A, SPRYD3, COG3, PITHD1, NCKAP1L, ATAD1, EIF2B3, RANGRF, RCBTB1, LMF2, CDC50A, DLC1, NEK4, MAGT1, ACLY, SLC9D1, HECTD1, ANLN, ARHGEF4, CNN2, LSR, PHKA1, ASB3, MGST1, ME1, HEPACAM, RNF181, LONP2, MAPK4, STARD8, GJB1, SDSL, ARHGEF10, CTNNA3, MRGBP, TJP1, NEK6, FNTB, KCNJ3, KNDC1, TBC1D15, ALDH1L1, OS9, GNA12, LIMS1, CEP97, TSPAN15, PALD1, EGFR, CHRNB2, LDB3, FAM91A1, ESYT1, NEU3, DIRAS1, GJA1, MYO6, ABR, OCLN, VPS8, RAB34, PBXIP1, CC2D1B, MCC, CACHD1, ANO4, CC2D1A, FLNB, ATG7, MB, MROH1, NEK7, FMO5, MYL9, RINT1, PRKCQ, FLCN, BLOC1S2, DDAH1, SLC25A13, ZYG11B, PLCL1, AHNAK2, LPP, PHLDB1, MTM1, ELMO1, CD151, RRM1, HSP90AB1, EHD2, COQ8A, KLHDC4, SHMT2, DNM2, MYO1C, CNP, EPG5, PCCB, ERBIN, CDC42, TBC1D32, ZNFX1, ABCB6, SAMD4B, CD2AP, TCAF1, BTK, UBC, DOCK9, FLNA, ARHGEF40, HERC2, KANK2, GNG12, TGFB1I1, GLRX3, MYH11, GJC3, TTLL12, APBB2, FHOD1, ZSWIM8, DDAH2, MLC1, PMCH, ABL1, KCNAB3, SNX32, SNX18, NID1, ARMCX1, VPS39
Column: ADVS-12-2409318-s002.xlsb-TableS20-Unnamed_7

Genes (2239): RPS17, STAB1, CCDC25, SHMT1, AHCTF1, CDK7, FMR1, UBA6, FAM76A, LEO1, NFIX, SLC4A1AP, INTS8, NCOA6, TMEM223, B4GAT1, NPEPL1, TSNAX, F13A1, CCAR2, THOC5, RBM10, CCDC134, KLHL15, EXOSC2, FBXO11, FAM3C, SCP2, CUL7, RPP40, SCAF1, DGAT1, SUGCT, POMGNT1, HNRNPK, STRBP, POLD1, ZCCHC18, ERCC5, VAV1, MRTO4, TEN1, FAM120B, RPL21, ING3, CYP46A1, COL19A1, HELZ, ACP2, IPO13, CDH19, KBTBD4, EXOSC1, BRMS1L, COMMD9, GALNT2, LRRN2, THBS1, DAP3, ACSBG1, PSMD4, PAPOLA, H1-5, MEN1, ARHGAP18, CLEC2L, DDX41, DDC, POMK, RPLP0, ITGB5, NOS1AP, SPOCK1, TBL1X, PAK2, NOC4L, ERP44, ABHD12, DHRS4, MAGOHB, PUF60, SF3B2, UFM1, LUC7L2, TTC3, TRA2A, APEX1, CD44, RUNDC3A, CDK9, WDR45B, SRSF3, IFNAR2, HECA, ADRM1, AGO2, SMC5, PCF11, NRF1, SND1, POMT2, VIM, ENTPD4, LMAN2L, GCFC2, PGPEP1, SF3B6, MCUR1, NOP58, MPG, FLYWCH1, NUCKS1, CLIC1, RPL30, H2AZ2, SEC11C, AHCY, HOOK2, NUP107, CPEB4, FHOD3, RBFOX3, FBXW7, HNRNPAB, RFC5, F13B, NHP2, ACE2, ZC3H11A, POLR2C, DHX15, CTSS, SATB2, IL1RAP, RC3H1, SERPINI1, MAK16, TPST1, SLC38A1, ZDHHC21, GTF2B, TRA2B, RPL19, MARCHF5, MANF, POP1, ERLIN1, KLHL42, SMARCA2, SAP30BP, GTF2H4, RPL27A, TSC22D4, UBE4B, KRT8, HSPB8, ARFGEF3, SIDT1, LMO1, SUGP1, MDN1, RWDD4, RRN3, ELF2, SMARCD1, RPL35, SUN1, CWC15, DCN, RRP12, CNOT4, TADA2B, EID2, TM9SF3, NLN, EIF3A, TBP, FBXO25, ZMAT4, NBN, TMEM41A, ATXN1, PPFIBP1, ANP32E, TELO2, GCA, SCAF4, MED25, CCDC47, RBM22, NMNAT1, TPGS2, ZHX1, CTIF, TCF20, WASHC4, RBBP5, STX8, HSPA1L, POFUT1, DDX56, SNRPB, SGF29, ISY1, RPS5, BMAL1, SPATA13, MACROD2, SNRPG, LTA4H, URM1, MSI1, BANP, PTGR1, RCL1, XRCC5, HDAC6, GSTM1, FTO, KDM3B, WDR91, PDS5A, CNDP2, RTCA, LGALS8, ICMT, PUS3, HEBP2, HNRNPDL, RPL14, PLXDC2, TRIT1, DNAJC14, ARID1A, HEATR3, HTATSF1, EXOSC6, SIRT1, WDR4, NCOR1, RPP38, NUCB1, SART3, CSTF2, DDA1, CLOCK, PTBP2, STRAP, SLC35B4, ABCC4, ARID2, EXOSC4, HNRNPH3, KCTD1, EIF1AX, NUP155, JOSD2, RAE1, SNX8, LSM8, ATRX, RPS2, ST6GALNAC5, POLD2, COMMD4, COPA, HMGCR, RAB22A, MED31, CXCL12, RASSF2, MVD, TMEM161B, WDR89, COG1, LRBA, KRTCAP2, NIBAN2, FSTL1, SLC2A4, SRSF4, MFAP3, RBM17, PABPC4, AQR, KLC3, B4GALNT1, CREBBP, MORC3, NOMO1, TMEM35A, MDK, RNPS1, FBXL15, BUD31, RPN2, FBXL18, CTSA, THOC1, LARP4B, PKNOX2, GBP2, ENPP4, GPS2, ATRNL1, PMFBP1, DAB1, PRAF2, ALDOC, NSD1, DDX27, DYM, SNRPA1, MLLT1, MAU2, COMMD5, FBXO22, METTL16, TRIM46, SPRED2, FHIP1B, ZGPAT, CBX8, DDX23, RNF220, RBM26, THUMPD1, GSDMD, ANAPC4, ZBTB14, CUEDC1, RBBP6, PORCN, KHDRBS3, TMEM214, EMD, OARD1, SGSM2, CDC40, PARP3, OPLAH, HNRNPF, RFT1, NOL6, CLSTN2, SENP3, EGR1, TXNL4A, ST7L, PAF1, ZBTB11, STXBP3, IPO8, HMGXB4, CTHRC1, ILK, FUCA1, USP39, RBFOX2, CTBP2, HYCC1, FRMPD4, ABHD14B, EEFSEC, STAU2, EXOSC7, MIA3, IGBP1, TAX1BP3, MED23, EPM2A, LSG1, GLOD4, MED10, TFRC, CPD, RPS3A, WRNIP1, PCIF1, VPS36, FOXK2, THOC6, H4C1, H1-0, DPYD, SMNDC1, PRELP, NACC2, ERG28, MANBA, ISOC1, RPL36, TMA16, RFNG, KLHDC3, IGF2R, LARP7, APBB1IP, EPHX4, ZMYND11, LMOD1, ZDBF2, YTHDC2, FLNC, B3GLCT, DHCR7, NARF, ARFRP1, PUM1, PDIA3, NASP, MAN1A2, TMCO1, RPS7, NEMF, ADARB1, CUL2, PRPF8, BCCIP, GALNT17, MIER1, BUB3, NENF, SPG21, TMED10, SNRNP40, DCAF1, RPS15A, PTPRC, SAE1, BUD23, FAM131A, RPS6KA5, PGD, NSUN2, POLR2G, NARS1, SRP14, LSM5, UBE2S, SRBD1, MCRIP1, PELP1, PI4K2A, STARD7, GTF2A1, FHL1, MRPL20, POLL, ALDH1L2, ATPAF2, DNMT3A, GANC, PHPT1, PHAX, COMMD7, EIF2B5, HEXIM1, RBMX2, LAMA1, RABL3, RUFY1, TAGLN2, CARHSP1, FUCA2, EXOSC10, DZANK1, KDELR1, MORF4L1, MED1, WAPL, RASA2, IFT46, UHRF2, TIAL1, UBR2, IPO11, FOXP1, GLA, POLR2E, ST8SIA1, S100A13, ADAR, TEF, H2BC1, NAA25, WDR35, TRIM28, POLB, RPS6KA4, FKBP3, SDF2L1, SEC24B, GDE1, PHF2, FBXO4, TAPBP, PSME3IP1, PCID2, CYB5D2, CASP1, JUND, TMPO, TM9SF4, IRF2BP1, ZFYVE26, SDE2, RXRB, SOX5, PSME2, FKBP11, SECISBP2, SLC22A4, CDC123, RCOR1, SF3B1, PADI2, TCF4, SEPHS1, ENTPD5, BEND6, ALG5, PLA2G15, HOMER3, UBN1, PHC3, ASPNAT, TMEM131, MRPL2, SMARCAL1, AGO1, CMTM5, RPS9, SPCS2, GMPR, MAG, SAMHD1, GRID2IP, EDF1, PLIN4, DDX18, YIPF3, WDTC1, RXRG, HPF1, DNAJC21, PSMD2, THOC3, RFX3, INTS3, CHPF, CYP7B1, KPNA3, NAA38, SMC6, FBXO3, ASPH, POMT1, TKT, NOLC1, MINPP1, FERMT3, FKBP7, ENOX1, NCBP3, NUP58, YTHDF1, KHDRBS2, CCSER2, DDX21, ASH2L, SPATS2, PSME3, CIAO2A, CAPN2, USP16, EWSR1, DHCR24, TMED4, PUM3, SEC11A, MAGED2, SET, DPY30, COPS7A, HEXB, RGS3, FEN1, PLEKHO1, PDCL3, MBNL1, SKIC2, CLUH, PITRM1, HDGFL2, ESF1, RUNDC1, HNRNPA2B1, SSU72, RPS4X, OTC, OTUD4, NELFB, CREB1, UBR7, FARP2, DDX42, CDC5L, SNX14, GPALPP1, HDGF, RFX1, ANP32B, CACUL1, KHDC4, BGN, ARHGAP45, ANKRD33B, NAMPT, VRK3, ELP2, NUP50, COL14A1, MECP2, UBR5, UBXN4, VRK1, PLEKHG5, B4GALT6, PIH1D1, FES, CBX7, PRPF38A, COG5, SRSF1, SPART, CCT4, CELF4, HSD17B7, GABPB1, ADH1A, SIGLEC1, SLITRK4, IL16, CAAP1, PLCH1, SHPRH, MYEF2, GABPA, DCAF8, GOLGA1, SPEN, RHOC, MPPED1, RACK1, METTL9, PSMC5, GRSF1, ZC3HAV1, SLC44A2, RRS1, RAD50, USF1, ARNT, TRMT1, DHX30, RBM7, C1QTNF5, TRADD, CGGBP1, SLIT1, HSP90B1, PRR12, PRCC, WDR43, POLR2H, EOGT, ZRSR2, TXNDC5, JUP, MAD2L1BP, CCT7, SSRP1, SURF6, IFT81, PTMS, SLC22A17, HTATIP2, TCF25, DDX3X, DNAJC24, COA3, CHERP, TGFBI, MINDY3, AHDC1, MBNL2, SRI, ORAI1, LGALS1, DCHS1, MCCC2, HHIP, RSBN1L, RNGTT, EDEM3, B3GALT6, EIF5, VARS1, ANKHD1, BOP1, SRPK1, UXS1, ANXA11, COL25A1, DHX8, SMAD2, ASIC1, DCUN1D4, GPR107, FHIP2B, NAT10, PSAT1, DAB2, LRRC59, INPP5K, LSM6, ZC3H10, HMBOX1, ZFTRAF1, CCNL1, MID1IP1, ERCC3, PLRG1, HNRNPA1, PEPD, LRMDA, MSL3, BAG4, NFYC, GFPT1, TSN, ACTR1B, LAMP1, UGCG, DRAP1, DNAJC2, ENC1, INTS4, LZTR1, FYB1, AMD1, MFN1, TMED2, TRMT2A, MAN2B1, ANAPC2, TAF6, TMTC3, TEX10, CLSTN1, DHX9, FBXO6, COL18A1, SNRNP27, SPHK1, RBM28, PLPP3, RASA3, FARSA, CEPT1, SERPINC1, RPLP2, NCOA2, GFAP, DMAP1, TLR2, PAPSS1, GRIN3A, ABHD13, EML2, CPSF1, PPP1R8, KBTBD8, ITGAM, PCDHGA5, BOD1L1, S100A10, KRT18, SUB1, NCSTN, PRDM16, PUS7, NPC2, LRATD1, TST, EXOSC3, RSL1D1, BRD1, POU3F4, SERPING1, CIB1, C11orf68, SNRNP200, SNRPD2, TDRD3, TDG, QPCTL, ABCF3, CNN3, SLC6A15, DHX36, LDAH, TMEM245, NONO, CCNK, SMARCA5, ACADVL, DNAJC3, KIN, CEP43, GALNT9, ELP4, RIDA, RTF1, DVL1, RBP1, PPA2, RUVBL2, SELENOM, EPM2AIP1, RPL10A, PCNA, DKC1, GORASP2, NUFIP2, SUDS3, HEATR5B, INTS13, MTCL1, TMEM135, SH3GLB1, CSAD, TMEM260, RCC1, CYB5R3, UCK1, HACD2, GTF3C1, TSLIG1, EIF4G2, MEF2A, ANXA2, ERGIC3, PTPRB, MTRR, ACSL3, GARS1, PHF3, METAP2, SPNS1, METAP1, CCS, SMARCE1, SLC25A1, SEC16A, WDR33, HP1BP3, TOE1, CACNB3, RNF40, JMJD6, TSR1, RBM12, SMARCD3, SARNP, ENY2, B3GALNT1, BRD2, NANS, EMB, EIF4H, UAP1L1, COX5A, KCNE5, ERCC1, MCAM, PNP, KLHL9, SHFL, POLR3E, HDLBP, RPS28, TMEM230, BAZ1B, ERCC2, NOSIP, L3HYPDH, KBTBD2, ACAD10, RRBP1, BRF1, DDX5, LMCD1, GLG1, URB1, TARS1, PPIB, LMNB2, TIMM23, GYS1, COL6A3, PON3, UBAP2, SLC38A10, RUVBL1, TSLIG3B, RPL18, RBM15, GSTP1, NOL12, LPGAT1, KDM2A, UBA1, RPL38, ARB2A, SUPV3L1, MACO1, PIGB, RPL17, ERP29, MRPL47, DDRGK1, CSGALNACT1, DECR2, VMA12, CELF6, NMD3, HYOU1, CTCF, SNRNP70, ELOA, TERF2, RAC2, RHOG, COG6, CHD4, LDLR, ESS2, USP7, ANKRD17, EIF3D, GAB1, TMEM62, TASOR, FBXO38, CCDC149, TENT4B, TGM1, LMBR1, ERI3, RPL7A, ABHD17A, MSH6, EIF3E, NCLN, GTF2H1, DDX47, GNA13, TSPYL2, SEC23IP, TALDO1, TLE5, UBA2, LMAN2, PGAP4, FUBP1, STK3, CPSF3, BDH2, USP11, FBLL1, TRRAP, RPS16, BRIX1, CCDC3, STN1, ERMP1, TMED9, PIGG, TBC1D2B, ENPP5, USP29, CRNKL1, TMEM201, SETDB1, THYN1, NR3C1, APOD, IDH1, GALNT11, RERG, ABCA2, NAPEPLD, PRPF19, MRE11, EPDR1, GATM, SLC22A15, PLA2G7, OMP, MSMO1, GMEB2, MYO9B, CEBPZ, ATG3, GBF1, NOC2L, CPNE3, IDS, EIF3M, XXYLT1, SGSM3, GALM, TFCP2, UBL3, DOCK8, TLCD3B, TCP1, SMG7, PRPF40B, PPP1R10, SPON1, CYP20A1, INTS11, UBA7, DDB1, FUOM, EPHB3, H1-1, MYBBP1A, ACIN1, RPL26, FARSB, STARD5, NCOR2, SLC7A2, ADNP, LSM14A, UCKL1, MED17, LIPA, MSH2, JUNB, EIF4ENIF1, CLCN7, LARGE1, BZW1, PSENEN, LRRC40, NQO1, RND2, METTL18, TOX, EIF5B, CUL4A, SNAPIN, MEF2C, URB2, POLDIP2, PDCD11, VPS11, NRG2, GUSB, PHGDH, SAMD8, NAA15, SCAPER, COASY, TEFM, FAR1, DNAJC10, PLSCR4, YIPF1, CAPRIN1, FAM20B, EXOSC9, MED12L, INTS10, NACA, HTRA1, PSMB8, RNASEH2A, LARS1, STT3B, VWA5A, ZNF148, INPP5D, ANXA4, COIL, ACADL, VCP, RPL9, FYTTD1, DCPS, AASDH, POFUT4, TRNT1, SLC61A1, DDX1, DDX59, ZC3H7B, HSPBAP1, FDXR, CASC3, NRDC, TFIP11, H2AX, NXF1, PRKRA, PANK3, SNX10, LPIN2, RERE, NOL4, PPP4R3A, MRPS17, ALPL, RPS3, LAMTOR3, SAAL1, SLTM, FITM2, RABAC1, RPL18A, SLC25A18, TUT7, KCTD18, PCDHGA4, HSPA14, PEX14, GMPS, ASPA, SURF4, EIF3G, EARS2, SENP2, MED30, PGGT1B, SIDT2, CTDP1, ABCA5, JAKMIP1, LMAN1, ABCC10, PMVK, RDH11, PTRH2, NUP214, BAG3, CBX5, MAN2B2, G3BP1, SORL1, LAMP2, TOX4, RPL6, EAF1, SYT11, GTF3C4, CSTB, SFSWAP, RUFY2, SHOC2, PIGS, CAB39L, UTP15, RRP7A, MAPDA, DECR1, HUS1, RNF112, DNTTIP1, RPGRIP1L, SSB, METTL3, LRCH3, TAP2, PHKG2, SLIT3, TMED5, SRSF7, ARL2, GAL3ST3, CSTF1, KMT2B, INTS6, RBBP7, IRF2BPL, FAM177A1, ZDHHC17, DHX29, GOLPH3, YTHDC1, TCEAL5, RPL37, ERH, GLE1, NELFA, LGMN, CPSF7, PDS5B, TMEM59, CERS2, RAB36, ZMYND8, FBXW11, PLSCR1, PSMB3, NPC1, RPL35A, TMBIM6, RPSA, UBLCP1, U2AF1, LONRF2, DNAJC17, MAPK7, SLC25A21, NOL8, NUDT9, RPRD1B, ELAVL1, HKDC1, PCBP1, ABRACL, CYP51A1, PRPF31, KRI1, C1GALT1, NT5C3A, ARHGAP17, NCBP1, MTA1, CRYAB, TAP1, CUX1, SMARCA1, PRDX4, PHIP, TMOD3, ZFYVE21, CSTF3, LSM2, RPP30, SKIC3, ARID1B, CHDH, RPS27L, RPS13, ACOX1, WDR75, NTRK2, KIF1C, PPP4R3B, RPS23, SMCHD1, MGAT2, EGR3, EIF4E2, SIN3B, SELENOS, USE1, TRMT10A, ALYREF, MCOLN1, PDLIM4, PKN1, PXDN, SFPQ, ZMIZ2, ELAC2, SORT1, ANAPC1, MANEAL, DOLK, PSMD13, FUNDC2, CFDP1, NRBP1, GANAB, KAT7, LGALS3BP, THOC7, RPL3, TATDN2, MAPK3, THRAP3, THUMPD3, LYPLAL1, ZMYM2, MIGA1, YLPM1, UBE2L3, EIF3F, CCNE1, CLCN5, CHD1L, PSMA7, FGD6, PPIH, CLCN2, DHX16, RARS1, SAMD4A, PPM1L, DCAF13, PLD3, DIMT1, IMPDH1, NOP2, PSMC2, TRMT1L, PWWP3A, EXOSC8, TGM2, BORCS8, NHLRC2, CTSF, DDX17, SLC17A5, POLR3B, NUP54, S100A5, RBM8A, UBE2K, RANBP2, EIF4A3, P4HB, MOV10, KLHL7, CLPTM1L, CRYL1, ITM2C, FBXL2, FBH1, MRPL35, SLC35B1, ANKS1A, TBL3, OAT, GEMIN4, ST3GAL5, DNAJC8, NAA16, MMAB, EXOSC5, POLR1C, GPHRA, PARP1, MAFG, SMARCB1, UMPS, RNMT, EPRS1, SLC12A9, IK, WDCP, SNU13, RPF2, GNS, SNRPD1, EXTL3, PML, SWI5, NUDT13, ANP32A, INTS14, NVL, DSTYK, GART, DCAF6, EIF3B, TGFB2, MESD, WDR12, SEC61A1, NOP56, GATAD2B, SKAP2, CWC22, ANKMY2, CTBS, SMARCA4, NCF1, SF3B4, POGLUT1, PLPP4, PSMC3, PRPF40A, PNMA8B, SNTA1, CHID1, IL33, SYMPK, CTC1, MBD2, MAPKAPK2, SRRT, SGCD, CDK11B, SPATS2L, RPS27A, NPL, CHTOP, KAT2A, GBP4, SLC14A1, PSMB7, COX6C, VIRMA, LYAR, RPL32, TMEM109, DHRS7, CNOT1, FOXO3, FCGRT, MAP2K3, PARN, TPRKB, WBP11, UTP4, LAMTOR1, DIS3L2, PSMD6, PPP4R2, UGDH, RPL4, CUL5, GPT, INTS1, MEPCE, HLCS, CELF3, KPNA4, GDPD2, PUS7L, SARAF, VTN, YTHDF3, USP13, TBC1D12, XPOT, DDX50, CWF19L1, PPM1G, AEBP1, IRAG1, DNMT1, BLMH, LACTB2, TBC1D9, NAV2, PLOD3, ERCC4, SNRPE, KDM1A, ZNF483, NDST1, EIF2D, CAVIN2, WDR36, XRN2, APRT, NSD3, IPO9, CROT, RNASE4, ADPRS, EP300, MORF4L2, H3-3A, ACTL6A, NDN, AFF4, SCAF8, DDX39B, ITGB1, PFAS, VPS18, SRP54, EEF1A1, EXOC3L4, XPO4, GPRASP1, RCE1, FUBP3, SVIP, FRZB, TEX264, POGLUT3, PYGB, IWS1, NCOA5, MTREX, DIDO1, UBTF, HACD3, OSMR, ARRDC1, CLCN3, SBNO1, GPATCH8, SQLE, DDX39A, RRP1, PRRC1, TMEM106B, TXNDC16, LRRC1, PIGN, MED8, EIF2B2, KDM4A, DNAJC9, TAF9, SF3A2, NUP188, SON, VPS13B, DTX1, SF1, PRPF38B, QTRT2, GLYR1, NR1D1, SIN3A, MRPL44, PAXIP1, GALNT16, XPO5, CAVIN3, MAPK14, TRAPPC2, U2AF2, MED21, TJP2, ABHD4, PDIA6, CENPV, TCP11L1, PSMD11, CHD2, GALNT1, APLF, CAT, RNF170, DNAAF5, TARDBP, RPL23, HSF1, PRPS2, TRIP11, DHPS, NOM1, BRD3, LAS1L, PWWP3B, NUMA1, DDX46, CUL1, CAMLG, NCOA1, SSR1, PRMT8, LSM12, LSM3, AXL, POLDIP3, RMND5A, ABCA1, MRC1, PSMD5, TENT2, PLAAT3, MYO1B, CSF1R, TTC17, TCOF1, AP4M1, A2M, ZW10, CNOT7, USP48, PNMA3, YTHDF2, CFAP20, HS2ST1, STXBP2, HDAC3, HABP2, TRIM33, OTUD3, EMG1, SORBS3, PPP1R13B, INTS9, SERPINE2, SYNE2, GOLGB1, COG8, LANCL1, INMT, DENND2B, DDX3Y, PBRM1, VPS45, NSD2, ALG8, HEXD, BMI1, NECAB1, AKAP8L, GAMT, ILF3, PCBP3, STARD3NL, PIP4P1, CIC, CIAO3, SCRG1, PHC2, YY1, EZR, NUP85, RBM4B, HEATR1, TRMT6, GOLPH3L, BICRA, RBMS3, BRD8, POLR2L, CCAR1, VKORC1L1, NR4A3, RPRD1A, RPN1, CRELD1, FRA10AC1, NDC1, EMC7, STOM, NLE1, TBL2, TUT1, SSR4, NR2F1, PCM1, XRCC6, CMPK2, GM2A, IARS1, CNOT9, NUP160, SPCS3, RFX5, HID1, CIRBP, EMC8, PTDSS1, NOL9, SMOC1, MRPL3, TIFA, GNPTG, OFD1, PES1, MACROH2A2, PBX1, CSRNP3, RFXAP, PTGDS, EFHD1, SLC39A3, ANXA7, GNL3L, LBR, SOAT1, PCYT1A, NUCB2, EFTUD2, LPAR1, ZMYM3, PRDX1, ACTL6B, STAG2, IFT27, TUSC3, SUPT5H, GALK2, AUP1, POFUT2, SEMA3E, HNRNPH2, NUDT21, RPL11, ARMCX2, POLR2D, C4B, APP, NAA50, MED12, MED22, JAK2, SLC22A6, SEZ6L2, ALG12, MAGEE1, NAF1, MEGF8, WDR3, PLA2G4A, ALG3, TASP1, LAMB1, KCTD7, RPS6KA1, BAK1, RPS26, TPR, CPEB3, RER1, KRR1, CTSD, REXO4, H2AC21, PPP4R1, RCN1, UBE2I, MTDH, EXT2, DDT, NUP210, PVALB, RALYL, PTPN6, HAT1, ATP9B, PPIG, SLC33A1, XAB2, DCUN1D5, HDGFL3, ANGEL2, PAXBP1, PDXDC1, PRDX6, THOC2, NUP205, PSMD3, RPS25, ALDH1A2, CBX1, SRSF11, RPL29, CARM1, RTKN, LETMD1, MED16, XPO6, FXR1, MPHOSPH8, LSM4, AQP4, NUP43, RSF1, PPIL3, GPKOW, UBE2E1, INPP5E, MPDU1, CRY2, CPT1A, PSMB5, RAB17, TGOLN2, TRO, GSTM4, CUL4B, GLDC, CILP, RNF20, HNRNPR, ALDH3B1, ETFRF1, POGZ, CABP1, PNO1, INA, XRN1, LNPEP, MVK, GCC2, PSAP, C1QA, GPATCH11, NPRL2, ZNF207, CCN2, IFI35, GBA1, DPY19L3, CXXC1, TMLHE, RPAP2, B3GAT3, ADCYAP1R1, SRSF5, HGSNAT, COMMD6, CNOT10, HS1BP3, MEF2D, STAG1, PSMG3, UGT8, SEC14L2, CDK12, UTP6, ATP13A3, H2AC20, GTF2H5, TCP11L2, F5, EIF2A, NCBP2, GCN1, COG7, ST8SIA3, CDK19, PURG, MED14, RECQL, FAU, RUNDC3B, BAP1, FLT1, NFAT5, PSPC1, SLC38A7, CACNG7, NCEH1, SH3BGRL, GRIK5, HYKK, ENPEP, HMGB3, PAK1IP1, PRMT1, KIF1A, GORASP1, PHF20L1, BYSL, AKT2, SREK1, SUMO3, LZIC, HNRNPD, RLBP1, MYCBP, S100A6, PHF6, PPFIBP2, TM9SF1, MAGEH1, UPP1, OTUD7B, NAA35, USP15, VMA22, HNRNPUL1, RFTN1, MRPL51, SPOCK3, ATXN1L, VPS4B, TSSC4, CPSF6, RBM34, NUDT16L1, MYO1D, YIPF4, MAN2A2, PAICS, PNKP, DNAJC16, MTA2, MRPS31, CDADC1, PSMG2, H1-2, COPZ1, MEX3B, TCERG1, ADSS1, ABLIM3, NME6, BZW2, DDX51, UBE3A, ELOVL4, DHX35, SEC24D, WHR1, YEATS4, GTPBP1, SDF4, GLTP, USP30, PRPF18, WASHC5, NOVA2, IFT56, CD109, MED15, LECT2, SUCLG2, RPL37A, RBBP4, SEC24A, SNRPD3, SEC62, DCAF5, NAB2, EIF3H, TAF5, NUCLEOLIN, ZBTB7A, COG4, ZMPSTE24, SEPTIN2, PREX1, FTH1, CAPNS1, CST7, LXN, ZNF592, ACSS2, PIGO, MACROH2A1, ARL14EP, SART1, SLC13A3, PHF8, GSR, ZER1, CNPY3, RBM15B, LSM14B, NUP133, FAABTP, GFUS, OGFOD1, UQCC3, MINDY1, PRPF39, DR1, TOP2B, TTC13, RPLP1, SLC25A51, NSUN6, RCC2, H1-4, WDR82, PPIE, DNAJC15, FREM2, PHF14, TOR1AIP1, PPWD1, ZDHHC9, GTPBP4, ZMYM4, GALNT14, CELF1, RTRAF, LUC7L, NR2F6, UGP2, GTF2H2, MGAT5, CHD5, RSRC1, FBL, FNBP4, KCNIP1, SIX3, R3HDM1, DCX, LMNB1, NR2F2, H2BC26, IQGAP1, SPTLC2, SNRPC, UTP20, RPL24, RAB13, DDX6, CTNNBL1, MAD2L1, PGGHG, ILKAP, MYT1L, CTR9, UGGT1, API5, SF3B3, PTDSS2, SKIC8, RPS19, PCDHB14, RBM39, CDK5RAP3, POLR2A, WDR18, WSCD1, PARG, RB1, CCNL2, BLVRA, NIPBL, RBM6, CCNC, NPR2, FKBP9, ALKBH8, PEX2, TREX1, NOL11, HERPUD2, RNF213, H6PD, NSMCE1, BRD9, ABCA9, OLFML3, RPS24, XRCC4, TRERF1, VCAM1, RANGAP1, SEC22A, QRICH1, BAZ2A, RTCB, IFT122, RGL1, CPSF2, TMEM18, MYPOP, LRIG2, RBM42, KCNB1, LAMTOR5, AFG2A, SERPINH1, GAR1, NFIB, MEST, HACL1, SMARCAD1, FERMT2, SEC61A2, CIAO2B, ZNF800, TRIR, NIBAN1, ASCC3, ASRGL1, WHRN, SFRP1, FAM78B, HSPA13, STK4, TMTC1, NPAS3, NPM1, MEIS2, WASF2, UPF1, ZC3H4, GBE1, GTF2F2, FOXK1, CCNT2, HNRNPC, CNOT3, CZIB, EPHX2, PPT1, RPL7L1, RIOX1, SMC3, MCMBP, TMEM87B, CHD6, SF3B5, TMEM178A, CMAS, SFR1, SRRM2, PHLDA3, OTULINL, CTDSP1, ATN1, PSMB6, SNX9, AHNAK, GMEB1, ADAT2, CLIP3, SANBR, POU3F1, SLC36A1, TBPL1, FSTL4, CORO6, SCARB2, ANO10, PLS1, PWP2, PNPLA6, ETNPPL, DCAF7, PHKG1, PYGL, MGAT3, SULF2, NAGLU, THAP11, RNFT2, CLU, SUGP2, RANBP3, XPO1, DDX20, GTF2I, TMEM63C, RPA3, PRPF6, MED4, IP6K1, AMPD3, STK38, DTX3, FARP1, GPAM, ANKRD29, SUPT6H, RBM33, POSTN, CERT1, RPRD2, CUTC, COL6A1, LRIG1, PPP2R5B, CREBRF, RBMX, TLK1, PTER, LRRC41, DHX32, COPS3, SRSF6, ACY1, SF3A1, AKR1B10, RANBP6, SRCAP, FAM50A, GNPDA1, ERGIC1, TF, SRSF2, TMEM87A, NCF2, CSTF2T, MOB1B, DEK, WLS, CMTR1, MICAL2, PGM2, EIF3L, CDKN2AIP, PCMTD2, PHLDA1, ITM2B, GDAP2, RALY, CA5B, PMPCB, PTS, SCUBE1, MSTO1, SLC35E1, SAT2, SMARCC2, UST, WRAP53, NSDHL, FKBP2, BCAS2, ZBTB20, ASAH1, NOP14, TRMT5, TSEN34, NELFCD, CLCN6, QDPR, PTAR1, ZFHX3, CDC27, DNAJB14, TRAM1, APIP, WDR70, PSME1, KLHL29, SNX29, RPS11, PPA1, UPF2
Column: ADVS-12-2409318-s002.xlsb-TableS20-Unnamed_8

Genes (152): CYP2S1, DDX49, MON1B, ASS1, NLK, PGRMC1, ATG9A, THTPA, AMN1, GLB1, ARL5B, MMAA, PGAM5, AMIGO1, GSTM5, RCOR2, RPL27, PSMD7, ATP23, HNRNPUL2, TRIP4, ALG10B, FNDC3A, IST1, BPNT1, GCDH, SMS, UBXN1, LGI2, PLPP6, GEMIN5, TUBA8, SMU1, ARRB2, BCL11B, RIF1, EIF5A, FBXO44, PTPRK, METTL17, GRAMD1B, CRHBP, RAN, TTC39B, KCTD6, AACS, HCFC1, SESN3, RAB7A, RRAGC, SYT13, RRAS, NT5C2, VAV3, FAF1, PDCD6, LMF1, PFN1, INTS5, NUDCD3, UBE2G2, CAB39, AVEN, CHAC2, BOK, LGALSL, CTU2, ZPR1, NANP, ARMH3, YIPF5, EIF3K, IAH1, ATP6AP1, NRAS, GSS, EFEMP1, SEMA4F, COPE, THG1L, TMED8, KCNC3, MOCS2, MRPS34, ATOX1, ACSL5, ITPR1, GOPC, CAPG, GET4, IL34, PYROXD1, PDE6D, ZNRF1, IPO4, FAM151B, EPHX1, LAMTOR2, PIGK, DHX38, PREP, CFL1, IRGM, GABRA2, COX7A2L, UCHL5, GSK3A, C1QTNF4, GALE, COPS2, MTURN, COPG2, ZFP69, PNCK, GPAA1, PTP4A2, ADIPOR2, EIF3I, MMP17, GSTO1, PHYHIP, MTF1, ARSB, PGS1, SLC25A29, HCCS, YARS1, GC, MXRA7, KCNA6, AKR1A1, GLMN, TBCEL, PSMD12, WBP2, CCDC92, NFIC, CA2, UBE2D1, TFE3, CAMK4, BTBD1, UEVLD, ARL5A, CHGA, PCDHAC2, SMPD1, COLGALT1, KLHL22, CASQ2, BTBD9, WDR54
Column: ADVS-12-2409318-s002.xlsb-TableS20-Unnamed_9

Paper: PMC12120748 (part 4 of 10)
